Paper: PMC12363384 (part 2 of 22)
Gene lists read by software from the paper's tables and supplementary files (Rummagene). Names were converted to human gene symbols, whatever the organism studied; row order is not kept.

Column: FSB2-39-e70951-s008.xlsx-DS2_10-Unnamed_5
Genes (1756): AAAS, AARS1, AASS, ABCB6, ABCB7, ABCG2, ABHD1, ABHD12, ABHD15, ABHD16A, ABHD17A, ABHD4, ABHD8, ABI3, ABITRAM, ABR, ABTB2, ACACB, ACADM, ACADVL, ACAT2, ACBD3, ACBD6, ACKR3, ACKR4, ACOD1, ACOT8, ACOT9, ACP2, ACP4, ACSL5, ACTA2, ACTG2, ACTR10, ACTR1A, ACVR2A, ACVRL1, ACYP1, ADAM15, ADAMTS5, ADAMTS8, ADAMTSL5, ADAR, ADCK5, ADCY4, ADGRE1, ADGRF5, ADGRL4, ADIPOR1, ADPGK, ADPRH, ADRB2, AFAP1L1, AFF1, AGAP3, AGO1, AGO2, AGPAT1, AGPAT3, AGPAT4, AGRN, AHCTF1, AHSA1, AIDA, AIFM2, AKAP1, AKAP13, AKAP7, AKT1S1, ALDH16A1, ALDOC, ALG3, ALG6, ALPK1, ALS2, AMBRA1, AMOTL1, ANGPTL1, ANKFY1, ANKMY2, ANKRD1, ANKRD12, ANKRD28, ANOS1, ANP32A, ANXA1, ANXA11, AP1AR, AP1M1, AP2A2, AP2S1, AP3S1, AP4M1, APELA, APEX2, APLNR, APOL3, APOLD1, ARF3, ARFRP1, ARHGAP15, ARHGAP17, ARHGAP18, ARHGDIA, ARHGEF11, ARHGEF15, ARHGEF3, ARID5A, ARID5B, ARL5A, ARL6IP1, ARL6IP4, ARL6IP5, ARMC5, ARMC6, ARMH3, ARPC1A, ARPC1B, ARPC4, ARRB2, ARRDC3, ARRDC4, ARSD, ARSG, ARSH, ART3, ARV1, ASAP1, ASB13, ASCC2, ASIC2, ASPHD2, ATAD1, ATG9A, ATL3, ATOX1, ATP10A, ATP5IF1, ATP5MC3, ATP5PF, ATP6AP1, ATP6V0E2, ATP6V1B2, ATP8B4, ATXN3, ATXN7, ATXN7L1, AURKAIP1, AZI2, B2M, B3GALT2, B3GALT6, B3GAT3, B3GNT2, B3GNT3, B3GNT9, B4GALT2, B4GALT7, B4GAT1, BAG1, BAHCC1, BAHD1, BATF2, BAX, BAZ1A, BBIP1, BBLN, BBS4, BBX, BCKDHA, BCKDK, BCL2L12, BCL2L14, BCL2L15, BCL6B, BFAR, BHLHE41, BID, BIRC6, BIVM, BLOC1S5, BLZF1, BMAL1, BMAL2, BMP1, BMPR2, BOC, BOD1, BOLA3, BPHL, BPNT1, BRD2, BRWD1, BSG, BTBD6, BTBD7, C1GALT1C1, C1QB, C1QC, C2, C2CD2, C3AR1, C4A, CABP7, CACFD1, CACYBP, CADM4, CADPS, CALCOCO2, CALCRL, CAMK1D, CAMLG, CAMTA2, CARD6, CARS1, CASKIN1, CASP4, CASP6, CASP7, CASP8, CASQ1, CAST, CBLL1, CBLN2, CBLN3, CCDC138, CCDC141, CCDC15, CCDC28B, CCDC6, CCDC82, CCL20, CCL8, CCR5, CCT6A, CCZ1, CD180, CD274, CD34, CD38, CD40, CD47, CD53, CD58, CD68, CD69, CD80, CD81, CD93, CD96, CDADC1, CDC37, CDC40, CDH2, CDHR4, CDHR5, CDK18, CDK4, CDKN1A, CDKN2AIP, CDPF1, CDT1, CENPI, CEP152, CERS1, CFAP97, CFLAR, CGAS, CGGBP1, CHD4, CHMP5, CHST1, CHST10, CHST14, CHST15, CIAO1, CIAPIN1, CIBAR1, CIITA, CISD1, CIZ1, CLCN6, CLEC1A, CLEC4F, CLEC6A, CLIC2, CLPP, CLTC, CMKLR1, CMPK2, CMTR1, CMTR2, CMYA5, CNGB1, CNN3, CNOT10, CNOT4, CNOT6L, CNOT9, CNP, CNPPD1, CNPY2, CNPY3, CNPY4, COG6, COG7, COL4A5, COMMD3, COMMD6, COMMD7, COMMD9, COPE, COPG1, COPS2, COPS4, CORO1B, CORO2B, COX5B, COX7A1, COX7A2, COX8A, CPA6, CPEB4, CPLANE2, CPT1C, CPTP, CREB1, CRELD1, CROT, CRYBG3, CSDC2, CSGALNACT1, CSNK1G2, CSNK2A2IP, CSPG5, CSRNP2, CTC1, CTCF, CTDNEP1, CTSS, CTTNBP2NL, CUL4B, CWF19L2, CXCL10, CXCL11, CXCL14, CXCL5, CXCL8, CXCL9, CXCR4, CYLD, CYREN, CYSLTR2, DAB2IP, DAGLA, DAPP1, DAXX, DBF4B, DCAF11, DCAF13, DCK, DCLRE1B, DCSTAMP, DCTN1, DDB1, DDX1, DDX19A, DDX19B, DDX24, DDX31, DDX3X, DDX46, DDX49, DDX52, DECR2, DEK, DENND3, DENND4C, DENND5B, DENND6A, DFFB, DGAT1, DHRS3, DHX58, DIO3, DMXL1, DNAJB2, DNAJC1, DNAJC13, DNAJC18, DNAJC7, DNMT3A, DNPEP, DOC2B, DOCK1, DPH1, DPM1, DRAM1, DRAM2, DRG2, DSEL, DTX3L, DTYMK, DUSP11, DUSP15, DUSP16, DUSP5, DUSP6, DVL1, DYM, DYNC1H1, DYNC1LI2, DYSF, ECE2, ECEL1, ECPAS, ECT2, EFHD1, EFR3B, EHD4, EI24, EIF2AK2, EIF2B2, EIF2B3, EIF5, ELF1, ELF2, ELF4, ELK4, ELMO2, ELMOD1, ELP5, EMC10, EMC9, EML3, ENDOG, ENSA, ENTR1, ENTREP3, EOGT, EPC2, EPOR, EPS15L1, EPSTI1, ERAP1, ERAP2, ERG, ERH, ESPNL, ESRRA, ESYT1, ETHE1, ETNK1, ETS2, ETV6, EVI2A, EVI2B, EXOC3L1, EXT2, FAAP100, FAM107A, FAM110D, FAM111B, FAM124B, FAM167B, FAM171A2, FAM174B, FAM241A, FAM3B, FAM50A, FAM76A, FAM78A, FAM89A, FANCC, FANCM, FAS, FBN2, FBP1, FBXL20, FBXL22, FBXO16, FBXO22, FBXO32, FBXO33, FBXO39, FBXO46, FBXO7, FCER1G, FCER2, FCGR1A, FCGR3A, FCGRT, FCHSD2, FCRL3, FEM1B, FGD1, FGFR1OP2, FHIP1B, FITM1, FITM2, FKBP3, FKBP4, FKBP8, FLI1, FLVCR2, FMC1, FMOD, FMR1, FMR1NB, FN3KRP, FNBP4, FNDC4, FOCAD, FOXP1, FOXS1, FRMD4B, FSCN1, FUBP1, FUBP3, FUNDC1, FURIN, FUZ, FYTTD1, FZD3, GAB1, GABARAPL1, GADD45B, GALE, GALNT1, GALNT18, GANAB, GANC, GAPT, GARIN4, GART, GAS2L3, GATA6, GBGT1, GBP2, GBP4, GBP5, GDAP2, GDE1, GDF1, GET1, GFER, GFI1, GFM1, GFM2, GFOD1, GGH, GHSR, GID8, GIMAP7, GINS1, GINS4, GIPC3, GLMP, GLO1, GLRX2, GLT8D1, GLTP, GNAI2, GNAQ, GNB1L, GNB4, GNG11, GNGT2, GNPAT, GOLIM4, GOSR1, GPBAR1, GPBP1L1, GPC5, GPIHBP1, GPR137, GPR146, GPR34, GPR63, GPSM1, GRAMD1C, GRAMD2B, GRB10, GREB1L, GRIN2D, GRINA, GRIPAP1, GRK2, GRK3, GRK6, GRN, GRTP1, GSDMD, GSE1, GSTT1, GTF2B, GTF2H4, GTF2I, GTF2IRD1, GTPBP1, GUCD1, GUCY1A1, GXYLT2, H2BC4, HACD2, HACL2, HADHB, HARS1, HAUS7, HAVCR2, HCN2, HCRTR1, HDAC3, HEATR5B, HECTD2, HEG1, HELB, HEPH, HERC5, HERC6, HES4, HFE, HIF3A, HINFP, HIRA, HMCES, HMG20B, HMGA1, HMGN1, HOMER3, HORMAD1, HOXB7, HOXB9, HOXD3, HPGDS, HPRT1, HPS3, HS3ST1, HSD17B1, HSD17B12, HSD17B14, HSH2D, HSPBAP1, HTRA2, HTRA4, HYAL2, HYCC1, HYCC2, IAH1, IARS2, IBA57, ICA1L, ICMT, IDH3A, IDO1, IDUA, IFI27, IFI35, IFI44, IFI44L, IFI6, IFIH1, IFIT1, IFIT2, IFIT3, IFIT5, IFITM1, IFITM3, IFITM5, IFNAR2, IFT25, IGF2R, IGSF8, IL15, IL15RA, IL17RC, IL18BP, IL18RAP, IL1B, IL20RA, IL23A, IL27, IL27RA, IL3RA, IL4I1, IL4R, IL7R, IMPG2, ING2, INKA1, INSL3, INTS10, INTS11, INTS3, IP6K1, IPO11, IQGAP1, IQGAP3, IQSEC1, IRAK1, IRAK3, IRF1, IRF2, IRF3, IRF7, IRF8, IRF9, ISG15, ISG20, ITGB1BP1, ITM2B, ITPA, ITPR1, ITPRIPL1, ITPRIPL2, JADE2, JAK2, JCAD, JMJD1C, JMJD8, JPH3, KANK1, KAT2A, KAT6A, KBTBD2, KCNA4, KCNAB2, KCND1, KCNH4, KCNJ2, KCNMB1, KCNN1, KCTD2, KCTD5, KDELR1, KDELR3, KDM1A, KDM7A, KHNYN, KIAA1191, KIF5C, KIFC2, KIFC3, KIT, KLF2, KLHDC3, KLHL18, KLHL20, KLHL22, KLRB1, KPNA1, KPNA2, KPTN, KRT75, KYAT3, KYNU, LAGE3, LAMP2, LAMP3, LAP3, LAYN, LCOR, LDB1, LDB2, LDLRAD3, LDLRAD4, LENG1, LENG8, LEPROT, LGALS3BP, LGALS8, LGALS9, LHX6, LIFR, LIMK1, LIMK2, LIN7B, LINGO1, LIPA, LITAF, LMO7, LNPEP, LORICRIN, LPCAT1, LPCAT2, LPP, LRCH1, LRP10, LRP4, LRP6, LRRC24, LRRC55, LRRC8C, LRRC8D, LSM14B, LSM3, LSM4, LTBR, LY6E, LYN, LYPLA1, LYPLA2, LYSMD2, LZTR1, MAD2L2, MAGED1, MAGEH1, MAML2, MAMLD1, MAN1C1, MAN2B1, MAP1LC3C, MAP1S, MAP3K10, MAP4, MAPK1IP1L, MAPRE1, MARCHF9, MASP1, MAST3, MASTL, MAT2B, MAVS, MAX, MB, MBD4, MBNL1, MBTPS1, MCC, MCHR1, MCL1, MCM5, MCM6, MCM7, MCRIP1, MCTS1, MDFI, MEA1, MED17, MED25, MED4, MEF2C, MEGF6, MEI4, MEIS2, MEN1, MEX3D, MFN2, MFNG, MFSD12, MGAT4B, MGAT5, MID1, MIER1, MINDY4, MITD1, MLF2, MLKL, MLNR, MMAB, MMD, MMP12, MMP24, MNAT1, MOCOS, MORC3, MOV10, MPG, MPHOSPH8, MPHOSPH9, MPST, MR1, MRNIP, MRPL1, MRPL12, MRPL2, MRPL22, MRPL32, MRPL36, MRPL38, MRPL55, MRPS34, MRPS9, MRTFA, MSH2, MST1R, MT-ND6, MTERF4, MTF2, MTFR1, MTFR1L, MTHFD1, MTMR9, MTO1, MX1, MX2, MXD1, MXD4, MYBL1, MYCBP2, MYG1, MYL4, MYO1D, MYRIP, MZT1, N4BP1, N4BP2L2, NAA35, NAMPT, NAP1L4, NAPB, NARS2, NAXE, NBDY, NBN, NCBP2, NCDN, NCEH1, NCF2, NCOA3, NCOA7, NCSTN, NDOR1, NDP, NDRG3, NDST3, NDUFA12, NDUFAB1, NDUFB4, NDUFS6, NDUFS8, NECTIN2, NECTIN3, NEDD4L, NELFA, NELFCD, NEMF, NEURL3, NFATC2IP, NFATC4, NFE2L3, NHERF1, NID1, NIPA2, NKIRAS2, NLRC5, NME2, NME3, NMI, NOD1, NOP10, NOSTRIN, NOVA2, NPAS4, NPM3, NPRL2, NR2F6, NR3C1, NR4A3, NRP1, NRP2, NSD3, NSF, NT5C, NT5C3A, NT5DC2, NUB1, NUBP2, NUDT19, NUGGC, NUP85, NUP98, NYNRIN, OAS2, OAT, OBSL1, OCEL1, OCIAD1, OCIAD2, ODC1, OGFR, OGG1, OPTN, ORAI1, ORAI3, ORMDL1, OSBPL7, OSMR, OSR2, OTOGL, OTUD3, OTUD4, P2RY12, P2RY6, P3H1, PABPC4, PACS2, PACSIN3, PAG1, PAIP2B, PALB2, PALD1, PALM2AKAP2, PALS1, PANX1, PARM1, PARP1, PARP10, PARP12, PARP14, PARP16, PARP8, PARP9, PATZ1, PAXIP1, PC, PCDH10, PCDH12, PCDH7, PCDHGC3, PCGF3, PCGF5, PCK2, PCMT1, PCNA, PCYOX1L, PDCD1, PDCD1LG2, PDCD4, PDCD6, PDE12, PDE1B, PDE5A, PDGFB, PDLIM3, PDSS2, PDZD4, PECAM1, PEG10, PELI2, PEX3, PGAM5, PGF, PGGHG, PGLS, PGPEP1, PGR, PHACTR1, PHB1, PHF10, PHF11, PHLPP1, PI15, PIAS1, PIGK, PIGU, PIK3C2B, PIK3CA, PIN4, PIP4K2C, PIP5K1C, PITPNM2, PKIG, PKN2, PLA2G12A, PLA2G15, PLA2G4B, PLA2G7, PLAUR, PLCXD2, PLEKHA3, PLEKHA4, PLEKHA7, PLEKHG5, PLEKHG6, PLEKHH3, PLOD3, PLPP3, PLPPR2, PLSCR1, PLSCR2, PLSCR4, PLVAP, PLXNA4, PLXND1, PMAIP1, PMEL, PML, PMM1, PNKD, PNKP, PNPLA6, PNPT1, PNRC2, POFUT3, POLD2, POLD3, POLDIP2, POLE3, POLH, POLR1F, POLR2E, POLR2G, POLR2K, POLR2L, POLR3K, POMK, POP4, POPDC2, PPA1, PPFIBP1, PPIA, PPM1F, PPOX, PPP1CA, PPP1CB, PPP1R12A, PPP1R15B, PPP1R35, PPP1R3B, PPP1R3C, PPP1R9B, PPP2CB, PPP2R2A, PPP2R3C, PPP2R5C, PPP2R5D, PPT2, PRAF2, PRDX1, PRICKLE3, PRKCE, PRMT2, PRMT9, PRPF31, PRPSAP1, PRR5, PRRC2C, PRRX2, PRSS53, PRXL2B, PSENEN, PSMA2, PSMA3, PSMA5, PSMA7, PSMB10, PSMB5, PSMB8, PSMB9, PSMC3, PSMD2, PSME1, PSME2, PSME3IP1, PSMF1, PSTPIP1, PTCH1, PTDSS1, PTGR2, PTK2, PTP4A3, PTPN1, PTPRB, PTPRE, PTPRO, PWWP2B, PXK, PYCR1, PYCR2, PYCR3, PYGM, QRICH1, QRICH2, QSOX2, R3HDM4, RAB19, RAB27B, RAB37, RAB38, RAB5C, RAB5IF, RAB6A, RAB8A, RAB8B, RABAC1, RABGGTB, RAC1, RAD50, RAMP2, RAMP3, RANBP2, RAP2B, RAPGEF3, RARS2, RASGRP3, RASSF1, RBBP6, RBBP8, RBCK1, RBM18, RBM20, RBM43, RBMS1, RBMS2, RBMS3, RBMX2, RCBTB1, RCN3, RCOR2, REC8, RECQL, REELD1, REEP1, REEP6, RELL1, RENBP, RESF1, RETN, RFK, RFLNB, RFTN2, RFX5, RFXAP, RGCC, RHBDF2, RHOF, RHOT2, RIC1, RICTOR, RIGI, RILP, RIMS1, RIN2, RINT1, RIPK1, RIPK2, RIPK3, RIPPLY3, RMDN3, RNASE6, RNASEH2C, RNASEL, RND3, RNF103, RNF114, RNF122, RNF130, RNF135, RNF139, RNF170, RNF19B, RNF215, RNF31, RNF38, RNF44, RNF8, RNFT1, RNPEPL1, RPA3, RPS27L, RPS6KB2, RPS6KL1, RRAGA, RRM1, RSAD2, RSBN1L, RSPO1, RSPO3, RSRC1, RTN4R, RTP4, RUBCN, RUFY1, RUFY3, RYR3, S100A13, SAMD9, SARS2, SASS6, SAT1, SAV1, SBDS, SCAF11, SCAMP4, SCHIP1, SCLY, SCN1B, SCN3B, SCO1, SDK2, SEC11A, SEC13, SEC24B, SELENON, SELENOT, SEMA6B, SEMA6C, SENP7, SEPHS1, SEPTIN7, SERINC3, SERPINA12, SERPINB6, SERTAD1, SERTAD2, SERTAD3, SERTM1, SFN, SFT2D1, SFXN3, SGO2, SGSM1, SGTA, SH3BP4, SH3D19, SH3GLB1, SH3RF3, SHFL, SHISA5, SHOC2, SIGIRR, SIGLEC1, SIN3A, SIPA1, SIX5, SLAMF7, SLC10A3, SLC15A3, SLC19A1, SLC25A1, SLC25A19, SLC25A28, SLC25A3, SLC25A30, SLC25A36, SLC25A39, SLC28A2, SLC2A6, SLC33A2, SLC35A2, SLC35B2, SLC35E3, SLC35F6, SLC39A13, SLC39A14, SLC39A3, SLC3A2, SLC43A1, SLC43A2, SLC46A2, SLC52A2, SLC60A1, SLC6A9, SLC71A1, SLC75A1, SLC8A3, SLC9A5, SLC9D1, SLCO2B1, SLFN11, SLITRK2, SLK, SLPI, SLX1A, SMAD1, SMAD9, SMAP2, SMARCB1, SMARCD2, SMC6, SMCHD1, SMIM1, SMIM26, SMIM29, SMURF2, SMYD2, SNAI1, SNAPC1, SNAPC2, SNRNP200, SNRPA1, SNRPD3, SNRPE, SNRPG, SNX11, SNX14, SNX17, SNX25, SNX4, SNX5, SNX6, SOBP, SOCS1, SOCS2, SORBS1, SOX18, SP1, SP110, SP140L, SPATS2L, SPCS1, SPIN1, SPINDOC, SPPL2A, SPRED1, SPRY1, SPRY2, SPSB3, SPTLC1, SPTLC2, SRA1, SRRM2, SRSF10, SS18L2, SSBP3, SSNA1, SSR1, SSRP1, SSU72, STAG3, STAM2, STARD3, STARD7, STARD8, STAT1, STAT2, STAT4, STAU1, STEEP1, STK11, STK17A, STK25, STK3, STK38L, STN1, STOML1, STOML2, STRIP1, STRN4, STUB1, STX12, SUDS3, SULT6B1, SUMF1, SUMF2, SUMO2, SUPV3L1, SYNE2, SYNGR1, SYNJ1, SYNM, SYNPO2, TACC3, TAF3, TAF4B, TAF6, TAGAP, TAL1, TAMM41, TANK, TAP1, TAP2, TAPBP, TAPBPL, TAPT1, TARS1, TARS2, TASL, TAX1BP3, TBC1D22A, TBCD, TBL1X, TBL3, TC2N, TCEAL1, TCF15, TCF23, TCF7L2, TCN1, TCP1, TCTA, TDP1, TDRD7, TEAD4, TENT2, TENT4A, TENT4B, TENT5A, TESK1, TET2, TEX261, TEX264, TFAM, TFDP2, TFEC, TFPI, TGM2, THAP7, THBD, THBS1, THOC5, TICAM2, TIFA, TIMD4, TIMM21, TIMM22, TIMM50, TINAGL1, TINF2, TIPARP, TIPE1, TIPRL, TLCD3A, TLCD4, TLE4, TLK2, TLR3, TLR4, TM2D2, TM4SF1, TM7SF3, TM9SF2, TMBIM6, TMCC1, TMCC3, TMED4, TMEFF2, TMEM101, TMEM106A, TMEM109, TMEM120B, TMEM128, TMEM140, TMEM141, TMEM145, TMEM14C, TMEM150A, TMEM161A, TMEM167A, TMEM170B, TMEM183A, TMEM208, TMEM230, TMEM240, TMEM255B, TMEM256, TMEM258, TMEM268, TMEM39B, TMEM41A, TMEM47, TMEM50B, TMEM63B, TMEM74B, TMEM9, TMEM9B, TMTC4, TNFAIP1, TNFRSF1A, TNFRSF1B, TNFRSF25, TNFRSF6B, TNFSF10, TNFSF13, TNFSF13B, TNFSF18, TONSL, TOP1, TOPORS, TOR1A, TOR1AIP2, TOR3A, TOX4, TP53, TP53I11, TPD52L2, TPRG1L, TPRN, TPX2, TRAF3IP2, TRAF7, TRAFD1, TRANK1, TRAPPC1, TRAPPC10, TRAPPC4, TRAT1, TREM1, TREM2, TREX1, TRH, TRIM14, TRIM16, TRIM21, TRIM25, TRIM26, TRIM34, TRIM35, TRIM38, TRIM47, TRIM5, TRIM56, TRIM68, TRIM8, TRIOBP, TRIP12, TRMT13, TRPS1, TSC22D1, TSKU, TSLIG3A, TSPAN14, TSPAN15, TSPAN9, TTC17, TTC4, TTC7B, TTLL12, TTPAL, TUBG1, TUT7, TXNDC12, TXNDC5, TXNL1, TXNL4B, TYK2, TYSND1, UBA3, UBA7, UBAC1, UBASH3B, UBE2B, UBE2L6, UBE2M, UBE2Z, UBL5, UBQLN4, UBR4, UEVLD, UFD1, UHRF1, UNC45B, UNC50, UNC93B1, UPB1, UPF2, UQCC3, UQCR11, UQCRQ, URB2, URM1, UROD, USF1, USF2, USHBP1, USP1, USP18, USP21, USP25, USP34, USP37, USP4, USP42, USP48, USP5, UTP14A, UTP23, UVRAG, UXS1, VAMP1, VAPB, VASH1, VAT1, VCPIP1, VIRMA, VKORC1, VMA12, VPS13C, VPS26B, VPS26C, VPS33A, VPS37A, VPS37D, VPS50, VPS53, VPS54, VRK1, VSTM2L, VTI1B, VWCE, VWF, WARS1, WASHC4, WDCP, WDR25, WDR3, WDR41, WDR45, WDR54, WDR91, WHAMM, WNT9B, XAF1, XG, XIAP, XPO1, XPO7, XRN1, XRN2, XYLT2, YIF1A, YIF1B, YIPF2, YIPF3, YTHDC2, ZBED8, ZBP1, ZBTB14, ZBTB21, ZC3H12C, ZC3HAV1, ZC3HAV1L, ZCCHC14, ZCCHC17, ZCCHC2, ZCCHC8, ZDHHC17, ZDHHC3, ZEB2, ZFPM1, ZFPM2, ZFYVE26, ZMYM1, ZNF197, ZNF207, ZNF226, ZNF235, ZNF263, ZNF281, ZNF326, ZNF35, ZNF366, ZNF384, ZNF462, ZNF503, ZNF526, ZNF555, ZNF565, ZNF584, ZNF628, ZNF654, ZNF710, ZNFX1, ZNHIT3, ZUP1

Column: FSB2-39-e70951-s008.xlsx-DS2_10-Unnamed_6
Genes (1353): A2M, AACS, ABCA1, ABCB10, ABCB11, ABCB9, ABCC10, ABCD4, ABHD14A, ABHD17B, ABLIM1, ABTB3, ACAD10, ACHE, ACKR1, ACKR2, ACOT4, ACSL3, ADA, ADA2, ADAM10, ADAM17, ADAMTS2, ADAMTS20, ADAMTSL3, ADARB2, ADCY2, ADCY5, ADCY6, ADD2, ADGRA2, ADH5, ADHFE1, ADM2, ADNP, ADPRS, ADRA2C, AFG3L2, AGER, AGGF1, AGMAT, AGMO, AGPAT5, AJUBA, AK6, AKAP10, AKIRIN2, AKTIP, ALDH18A1, ALDH7A1, ALDOA, ALG12, ALG5, AMIGO1, AMPD2, ANKRD2, ANP32E, AOC2, AP2A1, AP3M2, APEH, APOOL, APP, APRT, ARF6, ARFGAP1, ARFGAP3, ARFGEF1, ARFIP2, ARHGAP26, ARHGAP42, ARHGEF2, ARID3A, ARL10, ARMC1, ARMC10, ARMCX4, ARPC3, ARPC5L, ARPP21, ARRDC5, ASB2, ASB3, ASNS, ASPH, ATAD3A, ATAT1, ATE1, ATF4, ATF6B, ATG101, ATG13, ATG4B, ATG4D, ATP13A1, ATP13A5, ATP2C1, ATXN2, AUNIP, AURKB, AURKC, B3GNT5, B4GALT5, BAG2, BAG4, BAMBI, BANK1, BBC3, BCHE, BCL2L13, BCOR, BCR, BDKRB2, BEND7, BEST2, BET1, BICD2, BIN3, BLOC1S4, BLVRB, BMP4, BRF2, BRMS1, BTC, BZW2, C1QA, C1QL3, C2CD4B, CAB39, CABIN1, CABLES2, CACNA1A, CACNB1, CACNG7, CACTIN, CAD, CALHM6, CAMSAP1, CAPG, CAPN7, CARHSP1, CARNMT1, CASP2, CASTOR1, CATSPERB, CBR3, CBS, CCAR2, CCDC127, CCDC134, CCDC47, CCDC69, CCDC77, CCDC85A, CCDC90B, CCL1, CCL11, CCL26, CCL5, CCNC, CCNL1, CCR1, CCRL2, CCSER2, CD2, CD247, CD27, CD28, CD300H, CD302, CD48, CD5, CD7, CD74, CD86, CDAN1, CDC37L1, CDC42BPA, CDC45, CDH3, CDKL1, CDKN2D, CDON, CDSN, CDV3, CELF6, CEP170, CEP68, CEP76, CEP85, CERK, CFAP126, CFAP410, CFAP54, CFD, CFH, CHCHD1, CHD7, CHID1, CHMP7, CHPF, CHRDL2, CHRM2, CHRM4, CHUK, CISD2, CKS1B, CLASP1, CLCN3, CLDN15, CLDN16, CLDN5, CLDND1, CLEC12A, CLEC4G, CLEC5A, CLEC7A, CLINT1, CLOCK, CLPTM1L, CLXN, CMPK1, CMSS1, CNOT3, CNTROB, COL12A1, COL4A6, COLEC10, COMMD1, COPA, COPB1, COPB2, CPNE3, CRELD2, CREM, CRLS1, CRNN, CRTAM, CRY1, CRYM, CRYZL1, CSF2RA, CSF3, CSF3R, CSNK1G1, CSRNP1, CTTN, CUL7, CUTC, CXCL12, CXCL2, CXCR6, CYB561, CYB561D2, CYBB, CYP8B1, CYS1, CYTH1, CYTH2, CYTIP, D2HGDH, DAAM2, DAD1, DAP3, DAZAP2, DCAKD, DCHS1, DCP1B, DCP2, DDHD1, DDIT4L, DDOST, DDX23, DDX5, DDX51, DDX55, DENND2D, DEPDC1B, DERL2, DERL3, DES, DGCR8, DGKH, DGKQ, DHDDS, DHFR, DHH, DHODH, DHX9, DIS3, DIXDC1, DKC1, DKK1, DLAT, DLD, DLG2, DLG4, DLGAP4, DLK2, DMAP1, DNA2, DNAH6, DNAJC2, DNAJC3, DNAJC5, DNAJC8, DND1, DNM1L, DOCK10, DOCK11, DOLPP1, DONSON, DPAGT1, DPP9, DPT, DQX1, DRC10, DSN1, DTX1, DTX4, DUS3L, DUSP2, DUSP26, DUSP4, DVL3, DYDC2, DYRK2, E2F6, EBP, ECM1, EDAR, EDARADD, EDC3, EDC4, EDEM1, EDEM3, EDNRB, EEF2KMT, EFL1, EFNB1, EGFL6, EGFL7, EHBP1, EIF2AK3, EIF3B, EIF4E, EIF4E3, EIF4EBP3, ELAVL1, ELMOD2, ELMOD3, ELOVL2, ELP1, ELP2, EMD, EME1, ENAH, ENDOV, ENTPD6, ENTPD7, EOMES, EPAS1, EPB41L2, EPHB2, EPN1, EPRS1, ERAL1, ERCC5, ERLEC1, ERLIN1, ERO1B, ESCO1, ESRP2, ETFDH, ETV4, EVA1C, EXO5, EXOSC5, EXT1, EZH1, F11R, F7, FADS3, FAM120A, FAM135A, FAM13C, FAM149A, FAM149B1, FAM174A, FAM193B, FAM228B, FAM234B, FAM241B, FAM43A, FANCG, FAR1, FASTK, FASTKD1, FAT3, FAXC, FBXL19, FBXO25, FBXO42, FBXW7, FBXW8, FCGR2A, FCGR2B, FCMR, FDXACB1, FEN1, FGD2, FGF22, FGF23, FGF7, FGL2, FIBP, FIGNL1, FKBP14, FKBP7, FLAD1, FLOT2, FLVCR1, FOSL1, FOXC2, FOXN3, FRA10AC1, FRMD8, FSBP, FTSJ1, FXR2, FYB1, FYN, FZD7, G3BP1, GABRA3, GABRE, GABRP, GADD45G, GAK, GALM, GALNS, GALNT16, GAPVD1, GARIN1A, GARS1, GBE1, GCHFR, GCN1, GCSAML, GDNF, GDPGP1, GEMIN4, GEN1, GFPT1, GFRA1, GFUS, GGCX, GGPS1, GHITM, GIMAP5, GINS2, GJA1, GJA5, GKAP1, GLB1L, GLG1, GLI2, GLI3, GLIS2, GLS2, GMPPA, GNAI3, GNB3, GNE, GNG2, GNL3, GNL3L, GNLY, GNRH1, GOLGA2, GOLGA3, GOLGA4, GOLT1B, GPAT3, GPC3, GPC6, GPM6A, GPR132, GPR171, GPR21, GPR3, GPR31, GPR87, GPSM3, GPX7, GRIA4, GSS, GTF2A1, GTF3C1, GYPC, H1-10, H2AC6, H2BC5, H3-3B, H3C2, HAL, HAS1, HAS3, HAUS3, HAUS8, HAX1, HBM, HDAC9, HDGF, HDLBP, HEATR3, HEBP1, HECTD3, HIBCH, HIGD2A, HIPK2, HK1, HMGB3, HMGXB3, HOXA4, HPSE2, HS6ST1, HSPA14, HSPA9, HSPB6, HSPB7, HUS1, HYOU1, IARS1, ID1, IDE, IDO2, IER3IP1, IER5L, IFI27L2, IFNGR1, IFRD2, IFT20, IFT52, IK, IKBIP, IL12RB1, IL12RB2, IL18, IL19, IL23R, IL2RB, IL7, IMPDH1, IMPDH2, INCENP, INO80E, INTS4, IPO5, IRAK2, IRF2BPL, IRF5, ISLR2, ITGAL, ITK, ITPKA, ITPR3, JAML, JPT2, JUN, KALRN, KBTBD11, KCNG1, KCNH2, KCNJ15, KCNK3, KCNK6, KCTD12, KCTD15, KDELR2, KDM4A, KDM4C, KDR, KEAP1, KIDINS220, KIF26B, KIF27, KIFAP3, KIR2DL5A, KLC2, KLC4, KLF6, KLF7, KLF8, KLHDC2, KLHL32, KLRC1, KLRK1, KMT2B, KPNA3, KRABD2, LAPTM5, LARS1, LCN2, LCP2, LEMD2, LGMN, LMAN1, LMAN2, LMBR1, LMCD1, LMNB2, LMO1, LMO4, LNX2, LOX, LPAR3, LRATD1, LRFN4, LRIG3, LRP1, LRP11, LRP5, LRRC28, LRRC4B, LRRC59, LRSAM1, LRWD1, LSM8, LTBP4, LURAP1L, LY6G5B, LY96, LYL1, LYPD6B, LZIC, MACROD2, MAGED4B, MAGT1, MAK, MAML1, MAN1B1, MANEA, MAOB, MAP3K11, MAP3K14, MAP3K4, MAP3K6, MAP4K1, MAP7D1, MAPK8IP3, MAPRE2, MARK1, MARS1, MAST4, MAT1A, MB21D2, MBD3, MBD5, MBD6, MBOAT7, MCFD2, MCM3AP, MCM8, MCMBP, MCTP1, MCUB, MDH2, MECR, MED13, MED14, MED16, MED20, MED21, MED31, MED9, MEST, MEX3A, MFAP4, MFSD11, MGAT1, MGAT5B, MGP, MGRN1, MIDN, MIGA2, MINPP1, MIS18BP1, MKLN1, MKNK2, MLEC, MLLT1, MLLT6, MMAA, MMACHC, MMADHC, MMP1, MNMIP1, MOGS, MPEG1, MPPE1, MPZL1, MRPL15, MRPL17, MRPS10, MRPS22, MRPS23, MRTO4, MS4A7, MS4A8, MSL3, MTA1, MTCL1, MTDH, MTERF3, MTFP1, MTG2, MTUS1, MYDGF, MYH10, MYH11, MYL9, MYLIP, MYLK, MYMK, MYO9B, MYOF, N4BP3, NAB1, NADK2, NAGK, NANS, NAV2, NCAPH, NCKAP5L, NCKIPSD, NCLN, NDC1, NDC80, NDEL1, NDST1, NDUFAF1, NDUFAF2, NDUFB1, NDUFB8, NEFH, NEK7, NES, NET1, NEURL1, NFE2L1, NHLRC2, NIPAL4, NIPSNAP3A, NKD2, NKRF, NLE1, NLGN3, NLRX1, NOCT, NOL10, NOP14, NOX5, NPR1, NPRL3, NR2F2, NR4A2, NRDC, NRF1, NRIP3, NSD2, NT5C3B, NUCB2, NUMB, NUP133, NUP214, NUP42, NUS1, NXN, NXNL2, NXPH3, OAF, OLFM2, OLFM4, OMG, ORC6, OSGEP, OSTC, OTUD6B, P2RX1, P3H3, P4HA1, P4HA2, P4HB, PABIR1, PABIR2, PACC1, PAK1IP1, PANX2, PAPSS2, PAQR4, PARP4, PARVG, PCDH1, PCDH17, PCGF6, PCNT, PCNX1, PCNX3, PCP4, PCTP, PCYOX1, PCYT2, PDE7A, PDIA4, PDIA6, PDK4, PDLIM1, PDS5A, PDZRN3, PEDS1, PELI1, PELO, PELP1, PEX1, PFDN4, PGD, PGM3, PHC3, PHF2, PHYHIPL, PI16, PI4K2B, PIANP, PICK1, PIGB, PIGF, PIGM, PIH1D1, PINX1, PKHD1L1, PLA2G5, PLAG1, PLB1, PLCD3, PLCL1, PLCXD1, PLD2, PLEKHF2, PLEKHG4, PLEKHO1, PLIN2, PLIN4, PLOD1, PLPP1, PLSCR3, PLXNA3, PMM2, PNCK, PNLDC1, POFUT1, POFUT2, POGLUT2, POLB, POLR1A, POLR1C, POLR1G, POLR2B, POLR3D, POLRMT, POMGNT1, POMGNT2, POMP, POMT1, POMT2, POPDC1, PPARG, PPIL4, PPIP5K2, PPM1E, PPM1N, PPP1R1A, PPP1R3D, PPP1R3F, PPP2R3A, PPP3R1, PPP6C, PRAP1, PRCP, PREX1, PRF1, PRKD1, PRKDC, PRKG1, PRLH, PRMT1, PRMT5, PROCR, PROM1, PROSER2, PROX1, PRR14L, PRRC1, PRSS33, PRUNE2, PSD, PSMA6, PSMC2, PSMD1, PSMD3, PTER, PTGER3, PTGER4, PTGFRN, PTPRC, PTPRCAP, PTPRK, PUDP, PUS7, PUSL1, PVRIG, PWP1, QARS1, RAB11FIP3, RAB12, RAB22A, RAB25, RAB2A, RAB5A, RABIF, RAI1, RAP1GDS1, RAPGEF2, RARRES2, RASAL2, RASGEF1B, RASGRP2, RASL10A, RASSF3, RBM4B, RCAN1, RCCD1, RCHY1, RCN2, RERG, REXO5, RFESD, RFX2, RFX7, RGMB, RGS1, RGS10, RGS16, RGS2, RGS6, RGS7BP, RHBDL3, RHEB, RHEX, RHOU, RIBC2, RLIM, RNASEH2B, RND1, RNF128, RNF145, RNF150, RNF166, RNF207, RNF217, RNF4, RP2, RPIA, RPN1, RPN2, RPRD1B, RPS6KA3, RPUSD3, RRP36, RRP9, RSAD1, RSKR, RTEL1, RTL5, RUNX3, RUSC1, RUSF1, RUVBL2, RXRA, RYR2, S100A1, S100A11, S1PR1, SAE1, SAMD3, SAMSN1, SAXO2, SBNO2, SCAMP2, SCAMP3, SCAND1, SCARF1, SCOC, SCRIB, SCRN2, SCYL1, SDF2L1, SDHAF2, SEC16A, SEC22A, SEC22B, SEC23B, SEC24A, SEC31A, SEC61A1, SEC61A2, SEC63, SECISBP2, SEL1L, SELENOO, SELENOS, SEMA6A, SEMA6D, SERPINA5, SERPINB13, SERPING1, SETBP1, SF3A2, SGMS1, SH2D2A, SH2D5, SH3BGR, SH3BGRL, SH3BP5, SH3BP5L, SHB, SHC2, SHISA3, SHROOM1, SIGMAR1, SINHCAF, SIRT6, SIT1, SKP2, SLC12A2, SLC12A6, SLC12A9, SLC13A5, SLC17A9, SLC1A5, SLC22A31, SLC24A3, SLC25A14, SLC25A23, SLC25A26, SLC25A41, SLC2A10, SLC30A6, SLC35A4, SLC35H1, SLC38A4, SLC39A11, SLC39A5, SLC39A7, SLC39A9, SLC49A3, SLC4A11, SLC5A2, SLC6A7, SLC7A6, SLC7A6OS, SLC7A8, SLC8A2, SLMAP, SMAGP, SMARCAD1, SMARCC2, SMC3, SMG1, SMG5, SMTNL2, SMUG1, SMYD5, SNCG, SND1, SNRNP27, SNRNP40, SNX27, SNX30, SOCS3, SORD, SOS1, SOS2, SPAG6, SPAST, SPATA21, SPCS2, SPCS3, SPIRE1, SPOCK2, SPPL3, SPSB1, SPTBN1, SPTBN5, SRARP, SRD5A1, SRGN, SRM, SRP54, SRPRA, SRPRB, SRR, SRSF7, ST6GALNAC5, STAC3, STAP2, STIM2, STIMATE, STK32A, STK32C, STKLD1, STT3A, STT3B, STXBP1, SUB1, SUCO, SUN2, SURF4, SUSD6, SUV39H1, SWT1, SYBU, SYNC, SYNCRIP, SYTL3, SYVN1, TACC1, TACSTD2, TAF9, TAFAZZIN, TAGLN2, TANC1, TANC2, TAOK2, TAS1R3, TATDN3, TBC1D1, TBC1D10A, TBC1D12, TBC1D13, TBC1D20, TBCCD1, TBL2, TBX21, TCEA1, TCIM, TCN2, TDG, TEAD3, TEPSIN, TERF1, TERF2IP, TFAP4, TFB1M, TFB2M, TFF3, TFPI2, TGFB3, TGIF1, TGIF2, TGM1, TGM7, THAP2, THEM6, THOC7, THOP1, THSD7A, TICAM1, TIE1, TIGD5, TIMM10, TIMMDC1, TLN2, TM4SF18, TM9SF4, TMA16, TMBIM4, TMCO6, TMED2, TMED9, TMEM100, TMEM120A, TMEM125, TMEM132B, TMEM156, TMEM158, TMEM177, TMEM181, TMEM184C, TMEM185A, TMEM200C, TMEM218, TMEM259, TMEM260, TMEM265, TMEM35A, TMEM35B, TMEM39A, TMEM45A, TMEM50A, TMEM51, TMEM68, TMEM70, TMEM79, TMEM86B, TMEM88, TMEM97, TMEM98, TMIGD3, TMPRSS2, TMTC1, TMX1, TNFRSF11B, TNFRSF9, TNK1, TNPO3, TOMM40, TOMM70, TOP3A, TOPBP1, TP53INP1, TPM2, TPPP, TPRA1, TPRKB, TPT1, TRA2B, TRABD, TRAK2, TRAP1, TRIB1, TRIB2, TRIL, TRIM11, TRIM27, TRIM32, TRIM41, TRIR, TRPC4, TRPC5, TRPM4, TSFM, TSLIG3C, TSPAN1, TSPAN17, TSPAN2, TSPAN5, TSPYL1, TTC23, TTC3, TTC9C, TULP3, TXNIP, TXNRD3, UBA2, UBA5, UBAP1, UBE3B, UBE3C, UBE4A, UCHL3, UCP1, UMPS, UNC5D, USP16, USP35, UTP11, UTP25, UTP4, UTP6, VARS1, VAV2, VCF1, VCP, VKORC1L1, VPS16, VPS39, VPS51, WDFY4, WDR37, WDR38, WDR5, WDR55, WDR59, WDR7, WDR81, WFDC1, WFIKKN2, WHRN, WIPF1, WNK3, WNK4, WRN, WSCD1, WTIP, XPOT, XRCC4, YLPM1, YPEL2, YWHAB, ZBED4, ZBTB1, ZBTB42, ZBTB46, ZC3H8, ZDHHC6, ZFHX2, ZFHX4, ZFP36, ZFP36L1, ZFYVE9, ZMYM6, ZMYND8, ZNF133, ZNF169, ZNF174, ZNF182, ZNF248, ZNF26, ZNF268, ZNF274, ZNF286A, ZNF345, ZNF350, ZNF354B, ZNF41, ZNF414, ZNF469, ZNF484, ZNF521, ZNF529, ZNF554, ZNF566, ZNF567, ZNF569, ZNF608, ZNF667, ZNF706, ZNF71, ZNF791, ZSWIM4, ZSWIM8, ZXDC

Column: FSB2-39-e70951-s007.xlsx-DS3_6-Unnamed_1
Genes (324): ABCA6, ABCC5, ABCE1, ABCF2, ABHD16A, ACADL, ACP5, ACSL1, ACTN1, ACTR6, ADGRG2, ADRM1, AK1, ALCAM, ALDH7A1, AMIGO2, ANAPC16, ANKRD33B, ANKRD9, APLF, ARF1, ASF1B, ATMIN, ATP12A, ATP2A2, ATP6V0C, ATP6V0D1, BAG1, BAZ1A, BCL2L2, BIN2, BLCAP, CALM1, CALR, CALR3, CASP2, CCDC17, CCDC196, CCNA2, CCNE1, CD83, CDC20, CDC37, CDC42EP1, CDPF1, CHD4, CHPF2, CLNS1A, CLPTM1, CNTN2, COL5A1, COL6A6, COL8A2, CPA4, CPPED1, CPT1B, CRISPLD1, CRPPA, CSE1L, CSRNP2, CTSB, CTSL, CYB5D1, CYB5R5, CYBA, CYP26A1, CYP4F2, CYSLTR2, DCAF15, DDIT4L, DDX5, DGKA, DNAAF9, DNAI7, DNM2, DNM3, DOLPP1, DUOX1, ECHDC3, EIF4G2, ELAVL1, ELN, EMC8, ENTPD3, ENTPD8, EPRS1, ETF1, ETFRF1, F7, FAM221A, FBXL14, FBXO44, FGGY, FHIT, FMNL2, FMO4, FOS, FOXK2, GANC, GBGT1, GBX2, GCA, GEMIN8, GGH, GIGYF1, GLRX5, GMPPA, GNA15, GNAI2, GNB1, GPR19, GPR34, GTF2E2, GTF2H1, HAAO, HACD3, HBQ1, HDAC4, HEXA, HMCES, HOOK2, HOXB9, HPGD, HS6ST1, HSP90AA1, ICMT, IDE, IDH1, IFRD1, IFT140, IFT25, IFT88, IL18R1, IL34, IRX3, JADE3, JMJD6, KCNC4, KIAA0232, KIAA1614, KIF12, KIF18B, KLHL26, KPNA2, KRT20, LACTB2, LANCL1, LGALS1, LRFN1, LRRC2, LRRC59, LRRC74B, LY6E, LYSMD2, MAB21L2, MAP2K6, MAPK8IP2, MARCHF5, MESP2, METAP1D, METTL14, MKX, MRPL38, MRPS5, MS4A8, MSLN, MSRA, MXRA5, MYRF, NAALAD2, NBR1, NCBP1, NKAPL, NOBOX, NOC2L, NOP9, NPHP1, NPLOC4, NRXN2, NTRK2, NUDCD2, NUDT12, NUMA1, P2RX5, PCDH12, PCTP, PGBD2, PHEX, PHYKPL, PIGS, PLA2G4B, PLK3, PMM2, PMP22, PNISR, PNLDC1, POR, PPM1H, PPM1M, PPP1R27, PRKAB1, PRKCG, PROSER2, PRSS35, PSMD1, PSMD11, PSMD3, PSMD7, PTGDS, PTP4A1, PTP4A3, PTPN18, QPRT, RAB27B, RAB31, RAB5C, RAD17, RANGAP1, RARRES2, RASD1, RASIP1, RFTN1, RITA1, RNF10, RRM2, RRM2B, RTCA, S100A13, SAE1, SCARB2, SCGB1A1, SCOC, SEC14L1, SEMA5A, SEPTIN8, SETDB2, SFI1, SFR1, SFRP1, SFXN2, SH3BP5, SKP2, SLC10A2, SLC22A5, SLC25A25, SLC26A8, SLC39A6, SLC40A1, SLC41A2, SLC49A4, SLC4A4, SLC6A17, SMIM26, SNCG, SOCS3, SOX17, SPATA22, SPNS1, SRPX, SSH1, STAB1, STAP2, STOX2, STS, STXBP5L, STYX, SULT2B1, SYNE2, SYNGAP1, SYNGR2, TANGO2, TAT, TBC1D10C, TBC1D4, TBL3, TCEANC, TEX261, TFB1M, THBS3, TM2D1, TMEM106C, TMEM175, TMEM254, TMEM44, TMOD1, TMPRSS9, TNFRSF1A, TNS1, TOLLIP, TOX3, TP53, TRIM25, TRIM38, TRPC5, TTF1, TUBB2A, TXNDC5, UBALD1, UBB, UBE2G1, UBE2J1, UBE2S, UROC1, USHBP1, VAMP2, VCP, VDR, VEPH1, WDHD1, WFS1, WNT16, XPO4, XRCC6, YRDC, YWHAB, ZBTB49, ZIC3, ZNF197, ZNF226, ZNF26, ZNF385A, ZNF385D, ZNF606, ZSCAN31

Column: FSB2-39-e70951-s007.xlsx-DS3_8-Unnamed_1
Genes (188): ABCC5, ABCE1, ABCF2, ABHD16A, ACTN1, ADGRG2, ADRM1, ALCAM, ALDH7A1, ANKRD33B, ANKRD9, ARF1, ASF1B, ATP2A2, ATP6V0C, ATP6V0D1, BAG1, BAZ1A, BIN2, BLCAP, CALM1, CALR, CALR3, CASP2, CCNA2, CCNE1, CD83, CDC20, CDC37, CDC42EP1, CHD4, CLNS1A, CLPTM1, COL6A6, CPA4, CRPPA, CSE1L, CSRNP2, CTSB, CTSL, CYP26A1, DCAF15, DDX5, DNM2, DNM3, DOLPP1, DUOX1, EIF4G2, ELAVL1, EMC8, ENTPD3, EPRS1, ETF1, FAM221A, FBXL14, FBXO44, FGGY, FMNL2, FOS, FOXK2, GBGT1, GBX2, GCA, GGH, GLRX5, GMPPA, GNA15, GNAI2, GNB1, GPR34, GTF2E2, GTF2H1, HACD3, HEXA, HMCES, HOXB9, HPGD, HSP90AA1, ICMT, IDE, IDH1, IFRD1, IL18R1, IRX3, JADE3, JMJD6, KCNC4, KIF18B, KPNA2, KRT20, LRFN1, LRRC59, LRRC74B, LY6E, LYSMD2, MAB21L2, MAP2K6, MAPK8IP2, MARCHF5, MESP2, METAP1D, MKX, MRPL38, MRPS5, MSRA, NAALAD2, NCBP1, NOC2L, NOP9, NPLOC4, NTRK2, PCTP, PHEX, PIGS, PLK3, PMP22, POR, PPM1H, PPM1M, PRKAB1, PRKCG, PSMD1, PSMD11, PSMD3, PSMD7, PTP4A1, PTPN18, RAB27B, RAB31, RAB5C, RANGAP1, RASD1, RASIP1, RFTN1, RITA1, RNF10, RRM2, RTCA, SAE1, SCARB2, SEC14L1, SEMA5A, SEPTIN8, SFRP1, SH3BP5, SKP2, SLC10A2, SLC22A5, SLC25A25, SLC26A8, SLC39A6, SLC41A2, SLC49A4, SOCS3, SOX17, SPNS1, SRPX, STOX2, STS, SYNE2, SYNGR2, TANGO2, TAT, TBL3, TEX261, TMEM106C, TOLLIP, TP53, TRIM25, TRPC5, TUBB2A, TXNDC5, UBALD1, UBB, UBE2G1, UBE2J1, UBE2S, VCP, VDR, VEPH1, WDHD1, WNT16, XPO4, YRDC, YWHAB, ZBTB49, ZNF385A, ZNF385D

Column: FSB2-39-e70951-s007.xlsx-DS3_9-Unnamed_1
Genes (136): ABCA6, ACADL, ACP5, ACSL1, ACTR6, AK1, AMIGO2, ANAPC16, APLF, ATMIN, ATP12A, BCL2L2, CCDC17, CCDC196, CDPF1, CHPF2, CNTN2, COL5A1, COL8A2, CPPED1, CPT1B, CRISPLD1, CYB5D1, CYB5R5, CYBA, CYP4F2, CYSLTR2, DDIT4L, DGKA, DNAAF9, DNAI7, ECHDC3, ELN, ENTPD8, ETFRF1, F7, FHIT, FMO4, GANC, GEMIN8, GIGYF1, GPR19, HAAO, HBQ1, HDAC4, HOOK2, HS6ST1, IFT140, IFT25, IFT88, IL34, KIAA0232, KIAA1614, KIF12, KLHL26, LACTB2, LANCL1, LGALS1, LRRC2, METTL14, MS4A8, MSLN, MXRA5, MYRF, NBR1, NKAPL, NOBOX, NPHP1, NRXN2, NUDCD2, NUDT12, NUMA1, P2RX5, PCDH12, PGBD2, PHYKPL, PLA2G4B, PMM2, PNISR, PNLDC1, PPP1R27, PROSER2, PRSS35, PTGDS, PTP4A3, QPRT, RAD17, RARRES2, RRM2B, S100A13, SCGB1A1, SCOC, SETDB2, SFI1, SFR1, SFXN2, SLC40A1, SLC4A4, SLC6A17, SMIM26, SNCG, SPATA22, SSH1, STAB1, STAP2, STXBP5L, STYX, SULT2B1, SYNGAP1, TBC1D10C, TBC1D4, TCEANC, TFB1M, THBS3, TM2D1, TMEM175, TMEM254, TMEM44, TMOD1, TMPRSS9, TNFRSF1A, TNS1, TOX3, TRIM38, TTF1, UROC1, USHBP1, VAMP2, WFS1, XRCC6, ZIC3, ZNF197, ZNF226, ZNF26, ZNF606, ZSCAN31
